Paper: PMC9310523
Source: Rummagene, which extracts columns of genes from supplementary tables. Genes are given as human symbols even where the study used another organism, and not in the table's order.

Column: jciinsight-7-150363-s177.xlsx-Sheet1-target
Caption: Supplemental table 6
Genes (476): AADAT, ABCA1, ABCB4, ABHD5, ACTN4, ACY3, ADAM28, ADK, ADPRH, AGO2, AHCYL1, AKAP1, ALDH4A1, AMIGO1, ANAPC11, ANKFN1, ANKRD27, ANTXR2, AP1AR, ARAP2, AREG, ARHGAP17, ARHGAP24, ARHGAP35, ATRAID, ATRN, AVPI1, B4GALT2, BAALC, BANK1, BAZ1B, BAZ2A, BCAT1, BCL11A, BCL3, BMP1, BRD4, BTG1, BTK, BTLA, C6orf136, CALHM6, CARD6, CASS4, CBFA2T2, CBX2, CBX4, CCDC127, CCDC180, CCDC50, CCND1, CCNP, CCPG1, CCSER1, CD180, CD1D, CD38, CD40, CD44, CD74, CDK14, CDX2, CDYL2, CEACAM21, CELF3, CEP104, CFAP45, CHMP2B, CIITA, CISH, CLCN6, CLEC17A, CLNK, CMPK2, CMTM4, CNNM4, CNOT4, COBLL1, COL19A1, COMMD7, COPS9, COX5B, CRK, CRTC2, CSRNP1, CSRP2, CTSA, CUL1, CXCR5, CYB5R1, CYBRD1, CYTL1, DBF4B, DBH, DCAF7, DCBLD1, DCP1B, DCUN1D3, DDIT4, DDR1, DEPTOR, DHX30, DHX32, DNAAF5, DNAJC11, DPP4, DUSP2, DUSP22, DUSP4, DUSP5, DYNLT1, DYNLT5, EFHC2, EGR3, EIF1, EIF4ENIF1, EMG1, EPAS1, EPHA4, ERMP1, ETV3, ETV3L, ETV5, EYA3, FAM168A, FAM169A, FAM177A1, FAM193A, FAM20B, FAM229A, FAM43A, FAM47E, FANCL, FBN1, FBXO10, FOSB, FSTL3, FUT7, GAB3, GAPT, GAPVD1, GID4, GK, GLYR1, GMFG, GNG7, GNPTAB, GOLGA8J, GOLGA8Q, GOLGA8S, GPR162, GPR75, GSAP, GSN, GTPBP1, HAVCR2, HDAC9, HEATR5B, HGF, HHEX, HLA-DMB, HLA-DQA1, HOPX, HPCAL4, HS3ST1, HSH2D, HTT, HYLS1, ICA1, IFITM2, IGLL1, IL10, IL13RA1, IL4, INKA1, INPP4B, INPP5D, INSR, INTS7, IPO9, IRF5, ISCA1, ISM1, ITGAM, ITPRIP, JADE3, JAK3, JUNB, KANK2, KCNQ5, KCTD14, KDM6B, KIF24, KLHL13, KMO, KMT2C, KYNU, L3MBTL4, LAMC1, LARP1, LARP4B, LAT, LAT2, LATS2, LCT, LIMK2, LINGO4, LMF2, LMO2, LNX2, LOXL3, LPIN2, LRRK1, LTBP3, LZTS2, MAF, MAMDC4, MAML3, MAMLD1, MAN1A1, MANEAL, MAP1LC3B2, MAP2K3, MAP3K5, MAP4, MAP7, MAPK1, MAST2, MBP, MCM8, MCRIP2, MCTP2, MDFIC, MED26, MED8, MEF2D, MEGF9, METRNL, METTL2B, MGLL, MIDN, MKRN2, MLC1, MLLT1, MLLT3, MMP15, MPZL2, MR1, MS4A1, MSL1, MTOR, MUC4, MYADM, MYCN, MYH10, MYO1E, MYO1F, NAGLU, NCAPH2, NCBP3, NEK6, NEMP1, NEU4, NFASC, NFAT5, NFKBID, NLGN2, NOMO3, NPEPL1, NPR3, NR4A1, NR4A3, NREP, NT5E, NUCLEOLIN, NUDT16, NUP188, NUP62CL, NYNRIN, OGFRL1, ORAI3, OSBPL11, P2RY11, P2RY14, PAK2, PANK1, PCDH9, PDE4B, PDGFC, PDPK1, PER1, PER3, PEX5L, PFKFB3, PGBD2, PHF21A, PHKA1, PIERCE2, PIK3AP1, PIK3CD, PIK3R3, PIK3R6, PIM1, PIM2, PIWIL3, PLAUR, PLD6, PLS1, PLXNA1, PLXNC1, PNPLA8, POLD3, POLG, POLR1A, PPIP5K1, PPP3CA, PRDM10, PRDM11, PRKCE, PRKCG, PRKDC, PROM1, PROSER2, PRR5L, PSAT1, PTGER2, PTH2R, PTPRJ, PTPRO, QSOX1, RAB17, RAB27A, RAI1, REEP4, RGS2, RHOQ, RIT1, RNF121, RNF139, RNF144A, RNF19B, RNF208, RNFT1, RPS6KC1, RUBCN, RUFY1, RUNX2, SAP30L, SAV1, SCMH1, SCRN1, SDK2, SEC14L1, SEMA3C, SERPINB6, SETD6, SEZ6, SGPL1, SGPP1, SIX5, SLC16A5, SLC16A9, SLC2A3, SLC35E1, SLC71A2, SLC7A1, SLC9A7, SLFNL1, SLX4, SMAD7, SMC1A, SNTB2, SNX27, SOCS3, SOCS5, SP140, SPECC1L, SPEN, SPIB, SPOCD1, SPRED2, SPRY1, SPRY4, SRGAP2, STAP1, STK10, SYAP1, SYTL2, SYTL3, TAF3, TAF4, TAMALIN, TANC1, TASOR, TBC1D5, TBXA2R, TC2N, TCF4, TCL1A, TEFM, TFCP2, THRA, THRAP3, TICRR, TLR10, TLR6, TMEM169, TMEM217, TMEM273, TMEM38A, TMEM64, TMEM68, TMPRSS2, TMT1A, TNFAIP3, TNFSF13B, TNFSF4, TNFSF8, TNPO2, TNRC6A, TNS3, TOP3A, TOX2, TP53INP2, TPCN1, TRAM2, TRIM25, TSC22D3, TSPAN18, TSPAN32, TTC12, TTL, TTLL4, TUBGCP4, TULP3, UBE3C, UBL5, UBR4, UBTD2, UCP3, USP13, USP36, USP44, USP9X, VCL, VWF, WDR41, WDR76, WTIP, XPO6, XYLT1, YPEL5, ZC3H4, ZCCHC14, ZDHHC14, ZFP36, ZFP36L2, ZFP64, ZFYVE9, ZIK1, ZKSCAN4, ZNF331, ZNF358, ZNF394, ZNF415, ZNF473, ZNF532, ZNF541, ZNF562, ZNF608, ZNF677, ZNF772, ZNF831, ZNF862, ZPR1, ZW10

Column: jciinsight-7-150363-s172.xlsx-435ProbesetsTo416Genes_microarr-Gene_Symbol
Caption: Supplemental table 1
Genes (370): ADGRE5, AFF3, AHR, AKAP12, AKR1C3, ALDH1A2, ANP32E, ANTKMT, ANXA1, ANXA5, AQP3, ARG2, ARHGAP29, ARHGEF10, ARHGEF7, ARID5B, ARMH1, ARRDC4, ATP1B1, ATP2B1, AUTS2, B3GNT5, BAG3, BAMBI, BCAT1, BCL11A, BCL2L11, BEND4, BEX1, BEX2, BEX3, BEX5, BHLHE40, BIK, BLK, C11orf96, CALHM6, CAPN2, CBX5, CCND2, CCR9, CD1A, CD1B, CD1E, CD2, CD200, CD28, CD55, CD69, CD7, CD8A, CD9, CDC20, CDK1, CDKN3, CENPV, CEP128, CHI3L2, CLEC11A, CLEC2B, CLIC4, CPEB2, CPEB4, CR2, CREM, CRIP1, CSMD1, CTHRC1, CXADR, CXCL2, CXCL3, CXCL8, DAAM1, DCHS1, DDX3Y, DENND2D, DENND5A, DNAJA4, DNAJC15, DNTT, DOCK5, DPYSL2, DUSP5, DUSP6, E2F7, ECPAS, ECT2, EGR1, EIF1AY, EIF5A, ELL2, ELOVL4, EMP1, ENPEP, EPAS1, EPHB6, ETV5, EZR, FAM107B, FAM110C, FAT1, FGF9, FHIT, FHL1, FOSL2, FRMD4A, FRMD6, FXYD2, FYB1, FZD6, GALNT1, GALNT2, GAS2, GATA3, GBP1, GBP2, GGH, GIMAP2, GPRASP1, GTSF1, GXYLT2, H1-0, H2AC6, H2AC8, HACD1, HDGFL3, HDHD2, HES1, HES4, HHEX, HHIP, HIVEP3, HOPX, HOXA10, HPGD, HSPA6, HSPD1, HSPH1, ICOS, ID1, ID2, ID3, IFI27, IFI44L, IFIT3, IGF2BP2, IGFBP2, IGFBP5, IGFBP7, IGLL1, IGSF10, IL32, IL6ST, IRX3, IRX5, ITGA1, ITGAL, ITM2A, JAM3, JCHAIN, JMJD1C, JMY, JUND, JUP, KAZN, KCNK17, KDM5D, KHDRBS3, KIF11, KIF15, KLF3, KLRB1, KRT1, LAMP3, LAPTM4B, LAT2, LATS2, LCK, LEF1, LGALS1, LIG4, LMO2, LMO4, LPAR6, LRATD2, LRP12, LRP4, LST1, LTB, LY6H, LZTFL1, MAD2L1, MAFF, MAL, MAP3K8, MBP, MEST, METRNL, MFHAS1, MME, MSRB3, MTURN, MXRA7, MYADM, MYLIP, MYO7B, MYT1L, NAMPT, NAP1L3, NCOA2, NCOR2, NDFIP2, NEDD9, NETO2, NFIL3, NFKBIZ, NKAIN4, NKX2-1, NKX3-1, NME7, NOTCH3, NPTX2, NR4A2, NR4A3, NREP, NRIP1, NSG1, NUDT11, NUDT19, NUP58, NUSAP1, OAT, OBSL1, OGFRL1, OGT, OSR2, P2RX5, P2RY10, PAG1, PAWR, PBK, PCDH10, PDLIM1, PELI1, PFKFB2, PFKFB3, PGAP1, PGM2L1, PHF6, PHLDA1, PKIG, PLAGL1, PLEKHA1, PLIN2, PLK2, PLPP3, PLXND1, PMAIP1, PPP1R16B, PRDX2, PRKCA, PRNP, PRPS2, PRR11, PSPH, PTPN14, PXDN, QKI, RAB13, RAB33A, RAB8B, RASGRP1, RB1, RCAN1, RCAN3, RCBTB2, REL, RGCC, RGS1, RHOB, RHOU, RIPK4, RNF130, RORA, RPL39L, RPS11, RPS4Y1, RRAS2, RRM2, RUBCNL, RUNX2, RUNX3, RYBP, S100A10, SAMSN1, SCG2, SCGB3A1, SCN2A, SCN3A, SESTD1, SF1, SH2D1A, SH3BP5, SH3TC1, SHISA2, SIX6, SKIL, SLC30A1, SLC38A1, SLC40A1, SLC44A1, SMAD7, SMURF2, SNAI2, SOCS2, SOCS3, SPINK2, SPRED2, SPRY2, ST18, TAL1, TASP1, TBC1D4, TCEAL9, TCF4, TCF7L2, TENT5C, TES, TFPI, TGFBR1, THEMIS, TIAM1, TIMP1, TIMP2, TLE1, TLE4, TMEM158, TMSB15A, TNF, TNFRSF10B, TNFRSF21, TNFSF10, TOB1, TOP2A, TOX2, TRAT1, TSHR, TSPAN13, TSPAN7, TTK, TUBB2A, TUBB6, TUSC3, UBE2E3, UHRF1, ULBP2, UMODL1, WASHC4, XG, YBX3, YES1, YME1L1, ZBTB10, ZBTB8A, ZCCHC2, ZFP36L2, ZNF423, ZNF521, ZNF57, ZNF711

Column: jciinsight-7-150363-s172.xlsx-371_selected_genes_RNAseq-AFF3
Caption: Supplemental table 1
Genes (369): AHR, AKAP12, AKR1C3, ALDH1A2, ANP32E, ANTKMT, ANXA1, ANXA5, AQP3, ARG2, ARHGAP29, ARHGEF10, ARHGEF7, ARID5B, ARMH1, ARRDC4, ATP1B1, ATP2B1, AUTS2, B3GNT5, BAG3, BAMBI, BCAT1, BCL11A, BCL2L11, BEND4, BEX1, BEX2, BEX3, BEX5, BHLHE40, BIK, BLK, C11orf96, CALHM6, CAPN2, CBX5, CCND2, CCR9, CD1A, CD1B, CD1E, CD2, CD200, CD28, CD55, CD69, CD7, CD8A, CD9, CDC20, CDK1, CDKN3, CENPV, CEP128, CHI3L2, CLEC11A, CLEC2B, CLIC4, CPEB2, CPEB4, CR1, CR1L, CR2, CREM, CRIP1, CSMD1, CTHRC1, CXADR, CXCL2, CXCL3, DAAM1, DCHS1, DDX3Y, DENND2D, DENND5A, DNAJA4, DNAJC15, DNTT, DOCK5, DPYSL2, DUSP5, DUSP6, E2F7, ECPAS, ECT2, EGR1, EIF1AY, EIF5A, ELL2, ELOVL4, EMP1, ENPEP, EPAS1, EPHB6, ETV5, EZR, FAM107B, FAM110C, FAT1, FGF9, FHIT, FHL1, FOSL2, FRMD4A, FRMD6, FXYD2, FYB1, FZD6, GABARAPL1, GALNT1, GALNT2, GAS2, GATA3, GBP1, GBP2, GGH, GIMAP2, GPRASP1, GTSF1, GXYLT2, H1-0, H2AC6, H2AC8, HDGFL3, HDHD2, HES1, HES4, HHEX, HHIP, HIVEP3, HOPX, HOXA10, HOXA9, HPGD, HSPA1A, HSPA1B, HSPA6, HSPD1, HSPH1, ICOS, ID1, ID2, ID3, IFI27, IFI44L, IFIT3, IFITM1, IFITM2, IGF2BP2, IGFBP2, IGFBP5, IGFBP7, IGLL1, IGSF10, IL32, IL6ST, IRX3, IRX5, ITGA1, ITGAL, ITM2A, JAM3, JMJD1C, JMY, JUND, JUP, KAZN, KCNK17, KDM5D, KHDRBS3, KIF11, KIF15, KLF3, KLRB1, KRT1, LAMP3, LAPTM4B, LAT2, LATS2, LCK, LEF1, LGALS1, LIG4, LMO2, LMO4, LPAR6, LRATD2, LRP12, LRP4, LST1, LTB, LY6H, LZTFL1, MAD2L1, MAFF, MAL, MAP3K8, MBP, MEST, METRNL, MFHAS1, MME, MSRB3, MXRA7, MYADM, MYLIP, MYO7B, MYT1L, NAMPT, NAP1L3, NCOA2, NDFIP2, NEDD9, NETO2, NFIL3, NFKBIZ, NKAIN4, NKX2-1, NKX3-1, NME7, NOTCH3, NPTX2, NR4A2, NR4A3, NREP, NRIP1, NSG1, NUDT11, NUDT19, NUSAP1, OAT, OBSL1, OGFRL1, OGT, OSR2, P2RX5, P2RY10, PAG1, PAWR, PBK, PCDH10, PDLIM1, PELI1, PFKFB2, PFKFB3, PGAP1, PGM2L1, PHF6, PHLDA1, PKIG, PLAGL1, PLEKHA1, PLIN2, PLK2, PLXND1, PMAIP1, PPP1R16B, PRDX2, PRKCA, PRNP, PRPS2, PRR11, PSPH, PTPN14, PXDN, QKI, RAB13, RAB33A, RAB8B, RASGRP1, RB1, RCAN1, RCAN3, RCBTB2, REL, RGCC, RGS1, RHOB, RHOU, RIPK4, RNF130, RORA, RPL39L, RPS11, RPS4Y1, RRAS2, RRM2, RUBCNL, RUNX2, RUNX3, RYBP, S100A10, SAMSN1, SCG2, SCGB3A1, SCN2A, SCN3A, SESTD1, SF1, SH2D1A, SH3BP5, SH3TC1, SHISA2, SIX6, SKIL, SLC30A1, SLC38A1, SLC40A1, SLC44A1, SMAD7, SMURF2, SNAI2, SOCS2, SOCS3, SPINK2, SPRED2, SPRY2, ST18, TAL1, TASP1, TBC1D4, TCEAL9, TCF4, TCF7L2, TENT5C, TES, TFPI, TGFBR1, THEMIS, TIAM1, TIMP1, TIMP2, TLE1, TLE4, TMEM158, TMSB15A, TNF, TNFRSF10B, TNFRSF21, TNFSF10, TOB1, TOP2A, TOX2, TRAT1, TSHR, TSPAN13, TSPAN7, TTK, TUBB2A, TUBB6, TUSC3, UBE2E3, ULBP2, UMODL1, VMP1, WASHC4, XG, YBX3, YES1, YME1L1, ZBTB10, ZBTB8A, ZCCHC2, ZFP36L2, ZNF423, ZNF521, ZNF57, ZNF711

Column: jciinsight-7-150363-s175.xlsx-immunophenotype-Unnamed_9
Caption: Supplemental table 4
Genes (12): LMO1, LMO2, MEF2C, MYB, NKX2-1, NKX2-2, NKX2-5, SPI1, TAL1, TLX1, TLX2, TLX3
